Paper: PMC13795142
Gene lists read by software from the paper's tables and supplementary files (Rummagene). Names were converted to human gene symbols, whatever the organism studied; row order is not kept.

Column: v1.xml-Table_1-Gene
Genes (5): BAX, BCL2, CASP3, CDH1, GAPDH
